Paper: PMC11308664
Source: Rummagene, which extracts columns of genes from supplementary tables. Genes are given as human symbols even where the study used another organism, and not in the table's order.

Column: 13072_2024_Article_550.nxml-Table_2-Functions
Genes (10): CCL2, CXCL1, DNMT1, FN1, FOXO1, HFE, MYC, SNAI2, TCIRG1, TNNT2
